Paper: PMC8320976
Source: Rummagene, which extracts columns of genes from supplementary tables. Genes are given as human symbols even where the study used another organism, and not in the table's order.

Column: pbio.3001292.s010.xlsx-Fig_2D-gene; pbio.3001292.s008.xlsx-editing-gene
Caption: as the mean ± SEM. The numerical values for this figure are available in **S1 Data**  Excel spreadsheet containing the underlying numerical values for figure panels Figs 1B, 1D, 2C, 2D, 3A, 3B, 3D–3G, 4B–4D, 5A–5F, S1C, S1D, S1F–S1I, S2A–S2E, S3B–S3G, S4A–S4F, S5C, S5E, S6A, S6B and S6D.(XLSX)  Click here for additional data file
Genes (132): PRPF4, WASHC1, GNB4, LYRM2, H2AZ2, SEC16A, CLCC1, CHRAC1, EIF2S3, NBPF12, DDOST, SNAP23, AXL, ORAI2, MAVS, GATC, COPS2, SOAT1, TEAD1, TP53, LASP1, DENR, COPA, CHEK1, SRP9, UGGT1, PHAX, RNASEH1, POLR1E, PLSCR3, MCM8, KIAA1143, DDX52, GSR, LONP2, SSR3, APOBEC3C, DSG2, BFAR, GJC1, NMT2, CRTAP, MTDH, TIMM29, AZIN1, PTPN14, ZNF587, PSMB2, PAICS, MFSD11, PPIA, SON, NASP, MRPL30, PJA2, RHOA, NBPF9, MDM2, RFWD3, ZDHHC20, PRR11, PUM2, ADAT1, FAM20B, ADAM19, GTF2F1, ZNF655, CWF19L1, MAGT1, NSRP1, ANKRD52, COL18A1, MTRF1L, CDK13, ORC6, GNL3L, GATD1, DNASE2, HLA-C, TENT2, C11orf58, COLGALT1, TMPO, TATDN3, CRCP, CASP6, CDC27, NIBAN1, UTP14C, PVR, NBPF11, BLCAP, SPCS3, NUP43, CTSB, MCM4, SPRING1, CFLAR, NBPF1, CIZ1, FAM114A1, PLEKHA2, MYO1C, SDE2, VHL, MRPS16, EXOSC6, POLH, FLNB, CD99L2, TGOLN2, RBMXL1, NBPF14, CEBPZOS, GLS, COA8, ABHD17B, TRUB2, PGAM5, SURF4, AJUBA, HAUS2, STK4, PRKAA1, SLC25A44, RFC2, ATG12, SYT11, NBPF15, TRIM65, NCOA6, SELENOT

Column: pbio.3001292.s010.xlsx-Fig_3E-Gene_Name; pbio.3001292.s009.xlsx-ISGs-Gene_Name
Genes (24): IRF9, ISG15, IFI6, OASL, IKBKE, IFIT3, GBP2, IFIT2, IRF1, MYD88, IRF2, IFIT1, STAT2, IFNB1, TREX1, IRF8, STAT1, XAF1, IFI35, BST2, IFITM2, SP100, ISG20, RSAD2

Column: pbio.3001292.s010.xlsx-Fig_3F-Gene_Name; pbio.3001292.s009.xlsx-NFkB-Gene_Name
Genes (42): TNFSF10, FABP6, MYC, CD274, TGM2, C4A, TICAM1, C3, APOD, SAT1, CD74, TGM1, VCAM1, BAX, SOD2, OLR1, PAX8, IFNB1, CXCL10, IDO1, TPMT, CREB3, NFKBIZ, TNIP1, HIF1A, LCN2, RELB, GBP1, CHI3L1, IRF1, IRF2, TNFSF13B, DIO2, CCL5, CEBPD, F8, JUNB, CXCL3, TRAF1, NFKBIE, CXCL11, CXCL2

Column: pbio.3001292.s010.xlsx-Fig_3G-Unnamed_0
Genes (7): CD274, JUNB, CCL5, CXCL11, TNFSF13B, TNFSF10, TRAF1

Column: pbio.3001292.s010.xlsx-Fig_4B-Unnamed_0
Genes (7): CXCL11, CCL5, IFIT2, IFNB1, TRAF1, IFNL1, IFNL3

Column: pbio.3001292.s010.xlsx-Fig_4C-Unnamed_0; pbio.3001292.s010.xlsx-Fig_4D-Unnamed_0; pbio.3001292.s010.xlsx-Fig_5C-Unnamed_0; pbio.3001292.s010.xlsx-S4Fig_C-Unnamed_0
Genes (6): IFNL1, CCL5, CXCL11, IFNB1, IFIT2, IFNL3

Column: pbio.3001292.s010.xlsx-S6Fig_A-Unnamed_0
Genes (7): PSMB2, CFLAR, TNKS, RSAD2, STAT1, EIF2AK2, ZC3HAV1
